Paper: PMC6488664 (part 1 of 2)
Source: Rummagene, which extracts columns of genes from supplementary tables. Genes are given as human symbols even where the study used another organism, and not in the table's order.

Column: 41598_2019_43089_MOESM4_ESM.xlsx-Raw_-_Protein_Groups-Genes
Caption: Ovary
Genes (363): RPL31, RPLP0, AHNAK, RPL22, RPLP1, NIPSNAP3A, ATP5F1A, HNRNPL, GLO1, CAT, PCCB, COX4I1, TXNDC17, APOC1, RPL10A, DECR1, PSMC5, RPS17, ZAR1, CP, RPL13A, CSE1L, CLTA, ALDH6A1, HSPA8, ALDH18A1, KRT15, ERP44, MESD, HSPA5, RPL7A, RPS18, MAPK3, COL1A2, MFAP4, TMA7, PHB1, ATP5F1C, VLDLR, ACADM, RTN3, ATP5PD, RPS24, SDHB, PSMD12, C1QBP, NDUFV2, PSMC2, IPO5, NDUFS3, RPL12, RPS26, MAN2B1, RPL11, PCNA, GAPDH, YARS1, CNDP2, CCT7, TUBB2B, PRDX2, LSM7, KRT17, ACTN1, AARS1, PSMD1, DDOST, RPS2, SSR1, HSP90B1, TM9SF2, PPP2CA, PRDX6, RPL21, BTF3, CCT6A, RPS16, AMY2A, TUFM, DBI, DPP3, GAPDHS, DDX6, RPS15, CAP1, RTCB, CYC1, TAGLN2, RAB5C, NDUFA10, SSR4, CCT8, RPL14, FKBP11, HSPA9, EIF3C, PSMA8, EIF4E1B, RPS27A, SORD, CAPRIN2, LSM6, PYGB, CCT2, PDCD6IP, PSMB7, RPS3, TCP1, NUCLEOLIN, P4HB, CCT5, COTL1, PPA2, USP5, CDK1, COCH, RPL7, ZP3, ANP32B, RPL28, ALDH1A2, YBX1, TUBB4B, ATIC, CANX, DDX1, GALE, HADH, MANF, PSMD14, CTSD, RPS14, RTRAF, RPL18, RPL23, DNPEP, NCCRP1, VAT1, NSFL1C, AP1B1, EIF5A2, CCT3, EIF3A, PCCA, SLC25A5, LSM1, RPN1, FH, PSMA1, NPEPL1, EIF3D, RPS3A, SSB, TALDO1, DYNLL1, RPS12, ECHS1, VDAC2, ETFA, ATP5PO, TPT1, PRDX4, YWHAZ, RPS21, RPS6, HSPE1, SRI, FABP6, PSMB2, RPN2, EIF4ENIF1, IPO7, ALDOB, PGA3, ARHGDIA, COX5B, PSMD6, LMAN1, KARS1, GLRX3, KRT4, NDUFS1, RPS11, H4C13, RPS7, APOA2, RPS19, THOP1, MYL6, RPS25, RPS28, PDIA5, S100A1, PDIA6, CFL1, ETFB, IMMT, ADH5, SAR1B, PSMD13, MTAP, ECI1, PSMA5, UCHL1, RPS5, ZAR1L, RPL26, HSDL2, HYOU1, PSMD3, NASP, PDIA2, PGK1, RPL13, SDHA, RPL8, SYNCRIP, RPS10, F2, PSMA4, TMED10, IDH3A, KRT18, C9, AIFM1, GCAT, PSMB3, KRT8, SOD2, SOD1, PTGR1, HSP90AB1, EIF5A, SUCLA2, RPL17, RPL27, RPL34, FLNA, CKB, MIF, CPNE1, ATP5PF, ST13, IGF2BP3, SKP1, GLOD4, HPX, UBA1, RHEBL1, RANBP1, ARPC4, SEC61B, RPL3, RBP4, EPRS1, PSMC3, TARS1, KRT5, FABP3, PDHB, TPP1, COX6B2, RPL36A, PDIA4, GANAB, ATL3, CS, LCP1, TXNDC5, UQCRB, PHEX, RPL32, RPL19, PSMD2, PYGL, PFN2, PSMB1, RPSA, RPL6, GSTP1, DDX4, TXNDC12, CTRB1, RPL4, UCHL5, RPL9, LSM4, RPS15A, VDAC1, ATP5PB, PFDN4, NAP1L1, RAN, PAIP2B, PIWIL1, RACK1, FBL, ALDH7A1, PSMC4, TPM2, STIP1, PGM1, PRMT1, ACAT1, GART, RPL30, PDIA3, PSMC6, EEF1G, PAICS, NNT, RPS4X, UQCRQ, RPL36, UQCRC1, RPS9, SELENBP1, CNP, NACA, COPA, CALR, ENO3, IDH2, NARS1, MCEE, PSMB6, YWHAH, AHCY, TAGLN, STT3A, RPL23A, MDH2, LSM14B, RPS13, GLRX, ATP5MG, FETUB, KPNB1, ELAVL2, ELOB, SHMT1, RPL10, PRDX3, VCP, PFDN5, GDI2, CCT4, EEF1B2, PARK7, KPNA2, PRDX1, ACO2, BCAP31, SND1, HSPD1, ANXA4, ATP5F1B, F3, PPIB, ACAA2, HSD17B10, SERPINA1, GFPT1

Column: 41598_2019_43089_MOESM4_ESM.xlsx-Concentration_1_0_1_µg_L-Gene; 41598_2019_43089_MOESM4_ESM.xlsx-Concentration_2_1_µg_L-Gene; 41598_2019_43089_MOESM4_ESM.xlsx-Concentration_3_10_µg_L-Gene
Caption: Ovary
Genes (343): YWHAH, RPS4X, IPO7, RPS15, RPS17, RPL12, NARS1, ECHS1, NASP, RANBP1, EIF3A, RPL31, APOC1, CALR, THOP1, PGM1, ELAVL2, MAN2B1, PRDX6, PFDN4, C1QBP, PDHB, RPS16, CAPRIN2, PRMT1, P4HB, PDIA5, RPL7, ST13, PPP2CA, PRDX2, PAIP2B, CNP, RPL19, DDX6, YBX1, EIF5A, UCHL1, RPL21, CCT8, RPS18, CCT4, NCCRP1, ATP5PF, SOD1, NPEPL1, STT3A, MTAP, PARK7, RPS2, ATIC, SUCLA2, GLOD4, ATP5PB, FABP6, PSMC3, NDUFA10, GAPDH, EIF5A2, RPL14, MANF, DPP3, TXNDC17, SHMT1, RPS25, PSMA4, HSPD1, PAICS, SLC25A5, RPS15A, SDHB, PRDX1, PSMA1, NDUFS1, PSMD2, ERP44, EEF1B2, HADH, PSMB2, DNPEP, PSMB1, NACA, RAB5C, HSPA5, MDH2, ACTN1, ETFB, PGA3, GALE, RPLP0, ATL3, CDK1, RPL32, AMY2A, CNDP2, RTCB, SSB, DBI, HYOU1, RPL28, DDX4, PSMA5, RPN2, MCEE, SEC61B, TMA7, VDAC2, PCCB, COL1A2, PCNA, HSDL2, RPS28, RPL10, HSP90AB1, GFPT1, TCP1, CCT7, CP, KRT18, ETFA, IDH3A, GART, TPP1, ATP5F1B, RPL30, ACAT1, RPS24, PSMD3, ECI1, ALDH6A1, RPL13, RPS10, HSPE1, RPS9, NIPSNAP3A, RPL13A, RPN1, EPRS1, COX4I1, RPS3A, SERPINA1, PDIA6, RPL7A, COTL1, PYGB, EIF3C, FKBP11, DYNLL1, RBP4, RPL8, RPS11, F3, RPS12, RPL36A, ALDH1A2, LSM6, SND1, RPL9, HSPA8, PSMC5, RPL11, LSM1, NNT, ATP5F1C, MAPK3, TPT1, ARPC4, USP5, CKB, TUBB4B, GLRX, ELOB, PCCA, RACK1, TXNDC12, PIWIL1, PSMD14, ALDH18A1, SAR1B, CCT6A, RPS7, AHCY, ZP3, UQCRC1, RPL3, C9, DECR1, DDOST, PRDX4, SORD, HPX, UBA1, PSMA8, VCP, ALDOB, RPL18, PSMB6, CCT2, KRT5, RPS21, VDAC1, BCAP31, HSD17B10, ATP5PD, NDUFV2, GDI2, PTGR1, EIF4E1B, RPS27A, TUFM, PDCD6IP, ADH5, COX5B, RPL23A, RPS19, KPNB1, EEF1G, KARS1, PSMD1, GCAT, ATP5MG, BTF3, ANXA4, PFN2, STIP1, IMMT, RPL27, LSM14B, RPS6, KRT15, NSFL1C, KRT8, TALDO1, SSR1, RPL36, SRI, RPL6, RPL4, PDIA2, SSR4, UQCRB, CLTA, ATP5F1A, ENO3, CTSD, RPL17, NAP1L1, KRT17, GAPDHS, GLRX3, PDIA3, CS, TUBB2B, CFL1, COX6B2, TXNDC5, APOA2, VLDLR, HSPA9, ARHGDIA, ZAR1, VAT1, YWHAZ, PFDN5, RPS3, S100A1, PSMC2, MIF, AARS1, HSP90B1, FLNA, PSMB3, GLO1, EIF4ENIF1, RTN3, LSM4, KPNA2, ALDH7A1, RPL26, CSE1L, CAT, DDX1, PSMD12, SOD2, FABP3, RPSA, TPM2, PSMC4, GSTP1, ATP5PO, RPL34, TMED10, COPA, RPL22, LCP1, KRT4, CPNE1, AHNAK, TARS1, ACADM, PRDX3, RPL10A, CCT5, RPS5, PSMD6, PPIB, LSM7, UCHL5, PHB1, YARS1, PSMD13, MESD, PGK1, RPS26, FETUB, PDIA4, RPS13, RAN, UQCRQ, CANX, NUCLEOLIN, AIFM1, CAP1, TAGLN, PYGL, HNRNPL, MFAP4, TM9SF2, H4C13, RPL23, PHEX, IPO5, IDH2, COCH, RPLP1, FH, ACAA2, FBL, RPS14, ACO2, CCT3, LMAN1, IGF2BP3

Column: 41598_2019_43089_MOESM4_ESM.xlsx-Hallmark_early_estrogen_respon-Unnamed_1
Caption: Ovary
Genes (15): FUT1, RPS3A, RPL23, RPL21, RPL26, KRT15, KRT18, RPS13, RPL10A, RPL3, RPS4X, KRT5, RPL14, SEC61B, ELAVL2

Column: 41598_2019_43089_MOESM5_ESM.xlsx-Raw_-_Protein_Groups-Genes
Caption: Testis
Genes (648): CNDP2, PRDX3, CAST, CLGN, RPLP1, GDI1, BPNT1, ATP5F1A, APOM, ATP5F1B, PDCD6IP, DDC, AHCY, DMGDH, TXNRD1, PGK1, UBE2D3, TDRD9, AKAP8L, RPL4, HDAC1, SERPINC1, PSMB4, COX6B1, G3BP2, PLG, ATP5PB, PYGL, NONO, SRSF11, PGLS, IPO5, RPL34, SFPQ, CAND1, GSTP1, KHSRP, EIF3F, CFAP20, ALDOB, P4HB, LDHA, KRT17, RPL10A, CKB, ALDH1A2, RPE, BLVRB, PCCB, PCCA, TDRD1, C3, SKP1, LASP1, RUVBL2, MYG1, FGA, RPL35A, RACK1, AOC2, NARS1, STAG3, SF3A3, SND1, CIMAP1B, LMNB1, TMA7, COPB2, NDUFS2, TXLNA, TXN, VDAC1, RPL11, PSMD3, NUDC, CLIC4, IPO7, RPL32, ACO2, FTCD, MAGOH, ACO1, RPL27, LAMC1, RPL23A, TPT1, PGAM2, OAT, CCT2, COPS2, GFUS, PSMD2, CALR, VTA1, PPID, PIWIL2, LCP1, TNNC2, ACADVL, LYZ, UFD1, CCT6A, SERPINA1, PSMA4, HUWE1, RPL24, CPB1, TMOD2, PGRMC1, CLPP, ELOB, HNRNPD, ADH5, RAB10, UBE2E1, RPL3, ANP32E, CLTA, DLD, SRI, CELA1, MINDY3, PPP2CB, RPL28, TDRD6, SOD1, MT-ATP8, HSPE1, ANXA6, RPA2, CAV1, NDUFS4, APOA2, TSNAX, IDH3A, HSPD1, VDAC3, AFMID, GLO1, SUPT16H, NME4, TAGLN, RPL6, HPRT1, WDR1, RPS28, SYNCRIP, CNP, CCT8, ACSF2, CCT5, PFN2, CYB5R1, EPHX1, NOP58, SERPINA7, PSMD7, DDX39B, TLN1, FUBP1, DDOST, BCCIP, MIF, PGRMC2, IDH2, SSB, COL6A3, DYNLRB1, DNAH9, RPL26, TUBA1C, ETFB, BTF3, CCT3, HPF1, DHRS9, AGMAT, PCK2, PSMB3, PSMD12, PDIA3, SPTBN1, APOC1, TXNL1, UCHL5, RPL13, PSMC6, PSMA5, FKBP3, TAF15, PDHB, COPB1, HSP90B1, LETM1, NDUFV2, PCM1, PSMA1, ALDH4A1, CIMIP2B, PACRG, SEC11A, GCAT, CDK1, DDX4, CMPK1, IMPA1, PSMD8, SDCBP2, RPL30, RIDA, COPS4, RAB5C, ACAA1, AIFM1, KPNB1, ATP2B4, PGAM5, RANBP1, HAT1, COTL1, PDIA6, PSMB1, TMED2, HSPA8, TEKT1, UBE2V2, PRDX5, TALDO1, HNRNPUL1, SNRPD2, RPS24, FDXR, DDX43, PAICS, RPS7, PDIA4, VCP, PSMD5, EIF3K, GNMT, RPS3A, RPS10, CFH, H4C13, EIF3L, ALDH6A1, ATP5MG, NDUFA5, AARS1, RPS19, VAT1, NAXE, F2, RUVBL1, PARP3, SNRNP200, TPM3, LMNB2, ATP5F1C, SAE1, GNAI2, PRPF8, LBR, TDRKH, ALYREF, DBI, HSPA5, ACTR3, NDUFB7, PARP1, NIPSNAP2, PSMC4, EFTUD2, DLST, UQCRC1, DPP3, AHNAK, RPL31, RPSA, MCCC2, HNRNPM, NACA, FDX1, HSPA9, IST1, MYH10, CBX5, ATP5PF, COL6A2, NAP1L1, F3, RPL21, CPNE1, CS, GNPDA1, LMNA, SF3B3, TPP1, LTA4H, USP7, ENO3, SUCLG2, FKBP4, ME2, CTSD, DYNC1H1, GCN1, CPSF6, HSD17B4, KRT5, H1-0, FGG, GMPR2, CDC42, SUCLA2, MCM7, KRT8, FAF2, VPS35, SYCP3, RPLP0, CCDC62, RPS12, RPS11, HSDL2, SMC1B, COCH, GDI2, AGR2, GSTK1, ERLIN2, CP, PTGR1, HEXB, RPS16, UBXN1, MYL6, PHB1, SPAG6, SORD, CPA5, EPPK1, PRMT5, THOP1, NDRG2, ECHS1, UBA1, HADH, ATP5PO, PSMA8, IDH1, NSFL1C, KRT18, CTH, ANXA4, GOT1, NUCLEOLIN, RSPH9, RPL7, SF3A1, LIG1, PFN1, RPS2, ARHGDIA, ME1, PSME1, ALDH1L1, TRIP13, MCCC1, FABP3, ACAD9, FKBP2, RPLP2, DDI2, MTCH2, UBQLN4, CPA1, GLRX3, EPHX2, FEN1, ARHGDIG, FUOM, COPG2, RPL36, AUH, C9, UQCRFS1, ATIC, EEF1G, HP1BP3, TPM2, RPS27A, XPNPEP1, RBM8A, ATP5MF, CUTC, TUBB, TUFM, TUBB2B, MCM5, COL6A1, MCM2, ANP32B, MDH2, RPS3, NDUFS1, PARK7, KRT15, HMGN2, ATP5PD, GLOD4, IMMT, IVD, EIF4A3, COL1A2, FKBP11, AK4, PSMB7, G6PD, AP2B1, C1QBP, HNRNPA3, SYCE2, SSR4, VAMP2, RPS21, MTAP, ANXA13, PLS3, ODAD2, LUM, DLAT, KRT4, CAT, PSMC2, HNRNPDL, TMED4, MAT1A, EIF5A, EIF3C, API5, RAB36, ECH1, UBA2, ACTN1, PSMB2, EFHD2, RPL12, SFXN3, GLRX, VRK1, BLMH, RPS14, PRPH, PKLR, ACAA2, PSMD13, ARPC4, TCP1, SNRPA1, DCTN2, TMED10, EIF5A2, ME3, EPRS1, GRPEL1, GET3, CSE1L, LSM8, RPL7A, CDK2, NME5, MACROH2A2, FGB, PGM1, DNAJA2, YWHAZ, ITLN1, CSTF2, RPL10, RAB2A, SUCLG1, SELENBP1, FABP6, HSD17B10, ANP32A, EIF3A, PGD, RAN, CFL1, APEX1, BHMT, NNT, GAPDH, FLNA, RFC5, PPP1CB, CYC1, RPL9, STOML2, MVP, ELAVL2, RPN1, ALDH7A1, ELANE, PRDX2, PRDX1, DNALI1, PSMC3, RPL23, BANF1, NPEPPS, EEF1B2, RPS26, NDUFS3, MCM6, PSMC5, RPN2, PSMA3, ETFA, EDC4, RPL35, RPL18, ESD, MFAP4, PSMD6, RPS18, PRMT1, ST13, UCHL3, RPL17, CBR1, PDIA2, SLC25A12, USP5, DNAJC9, NDUFA10, SLC25A5, RAD23B, CAPZB, ABAT, NPEPL1, CCT7, ACADM, GAMT, AK2, RPL22, CSNK2A1, RPS13, HNRNPK, NECAP2, STIP1, TUBB6, COX5B, HPX, RPS6, BSG, TAGLN2, SUMO1, MT-CO2, DCN, SHBG, RPL13A, LPCAT2, PPIB, RPS17, PRDX6, HYOU1, RPS25, MYL1, PEPD, RPA1, CTRL, ATL3, PIN1, COX4I1, DHRS1, TXNDC5, AK1, SAR1B, ECHDC2, SPTBN2, CCT4, AP1B1, OSGEP, YWHAH, AP2A1, CAP1, ECI1, CES3, CTRB1, FETUB, DECR1, DNM1L, RPL14, HINT1, MCM3, RPS15A, GNPDA2, CYB5R3, HNRNPL, RPS5, CDH17, ELAVL1, LYPLA2, PSMD14, CFL2, AHCYL2, PSMB6, RFC2, MCM4, MCTS1, RPS15, ACADL, TPD52, SOD2, SDHA, CTNNA1, FH, TSN, HNRNPR, HSP90AB1, DYNLL1, RCC2, VPS4B, PSMB5, DDB1, RPS4X, AMY2A, PRDX4, NDUFA13, SMC3, DDX5, RPS9, ACAT1, PGM5, PSMD1, PCNA, RPL8, COX6B2, CANX, PIWIL1, ILF2, SH3BGRL, PSME2, VDAC2, PHGDH, GAPDHS

Column: 41598_2019_43089_MOESM5_ESM.xlsx-Concentration_1_0_1_µg_L-Gene
Caption: Testis
Genes (441): RAD23B, CCT4, ITLN1, ENO3, AK2, C3, CAPZB, PRDX2, FKBP11, SUCLG1, PIWIL1, PFN2, COL1A2, GAPDH, ETFB, RPS17, COL6A3, VRK1, PSMD14, TAGLN2, VWA5A, PSMC6, EIF4A3, SUCLA2, MTAP, RPL6, PGD, RPL13A, LYZ, RUVBL2, CNDP2, UBE2E1, RPL8, RPS26, AKAP8L, COCH, LUM, RAB5C, PCK2, ATP5F1C, SUMO1, TPM2, PSMA8, PRDX5, RAB10, P4HB, HSPA8, AGMAT, RPS19, DNAJA2, PCNA, TXNRD1, CP, RPS12, PEPD, KRT15, RACK1, PDIA4, SLC25A12, TUBB2B, COX5B, IVD, PGK1, FKBP2, NDUFS1, SPTBN1, ATP2B4, TALDO1, SELENBP1, PRDX6, CAP1, DDC, HSPA5, CCT2, RPL3, VCP, HMGN2, AK1, HNRNPK, CLGN, CCT8, AIFM1, PSMA5, DLD, PPIB, KRT5, CAND1, HSPE1, ALDH4A1, PKLR, APEX1, ATP5PB, ATP5F1A, DPP3, SYCP3, STIP1, APOM, PGAM5, KRT18, MYL1, PSMC5, RAN, OAT, AK4, RPL23, ALDH6A1, SERPINA1, FGB, PRDX1, IDH1, COPS2, SH3BGRL, SSB, TPT1, TCP1, RPS15A, PGRMC1, VDAC3, RPL4, GCA, KRT17, PARP3, RPL14, UBXN1, PSMD1, NDUFA10, ETFA, CCT3, SMC3, HNRNPD, TDRD1, RPL17, F3, FGA, PSME2, MCM2, DYNLRB1, CCT5, MACROH2A2, CYC1, UCHL5, HSPA9, PSMB1, UBA1, GLRX3, H4C13, NUCLEOLIN, PSMD12, RPL7, TUBB4A, GDI2, LMNB1, FABP3, ADH5, FABP6, PSMD5, RPS18, MAGOH, RPN1, CIMIP2B, ACO2, HPRT1, TUFM, RPA2, APOA2, ANXA4, UQCRFS1, PDIA3, IPO5, RBM8A, HEXB, COL6A2, H1-0, UBA2, PSMD7, SYNCRIP, EEF1G, C9, PDIA6, USP5, ALDOB, ME3, RPS16, ATP5PO, GOT1, GSTK1, KPNB1, PSMB6, COTL1, FDX1, RPL21, PSMC3, TMED2, LMNA, NME4, CBX5, RPSA, HSDL2, RPN2, HINT1, PHB1, PFN1, DNAJC9, MCM3, CELA1, RPS14, CES3, RPS4X, RPS5, HSP90AB1, UBE2D3, FETUB, DLST, FDXR, AP2A1, RPS7, RPS25, EIF3A, SLC25A5, YWHAZ, CTRL, PSMB7, PARP1, VAT1, RPL23A, MTCH2, HNRNPDL, ANP32E, CLPP, HPX, RPL24, NAP1L1, HADH, COL6A1, ELANE, EEF1B2, VDAC1, PRDX3, ANP32A, SOD1, EIF5A, FUBP1, CMPK1, ILF2, PSMB2, ACAT1, H2BC14, RPS28, BANF1, RPS27A, RPS10, RAB36, TUBA1C, RPLP0, APOC1, ANP32B, RPL32, ACTN1, CNP, TXNL1, ALDH7A1, CANX, GAPDHS, RPS3A, AARS1, BPNT1, PDIA2, WDR1, RPS3, CCT6A, HNRNPM, FKBP4, PSMC2, GFUS, TPD52, RPLP1, FLNA, TMA7, PPP2CB, SRSF11, PACRG, LDHA, KRT8, NSFL1C, TLN1, ME2, AHCY, MYH10, ST13, RPL28, BHMT, CFAP20, DECR1, RPS9, RPS21, PTGR1, FLNB, CCT7, CTRB1, DDX4, RPLP2, RPL10A, IDH2, ATP5PF, AHNAK, MCM4, PPP1CB, ACADM, DDI2, HSP90B1, PSMC4, ECI1, ACADVL, RCC2, TSN, PSMA1, PSMA4, HBZ, PGM1, IMMT, FH, RPS11, SAR1B, SUPT16H, CPB1, RPS2, LETM1, SSR4, NUDC, XPNPEP1, PPID, DDX5, CTSD, ARPC4, HSD17B10, DBI, MAT1A, PIWIL2, LMNB2, ALYREF, RPS15, BLVRB, CTH, ATP5F1B, RPS24, TAF15, TPM1, RPL11, HPF1, EPHX1, AMY2A, DCN, TAGLN, NARS1, RIDA, ARHGDIA, NPEPL1, SKP1, RPE, PDCD6IP, PRMT1, AFMID, SERPINA7, ACTC1, ELOB, COX6B2, AUH, PDHB, HYOU1, TRIP13, ATP5MF, EPPK1, PSMB3, VAMP2, CYB5R1, HSPD1, MT-CO2, PSMD13, PRDX4, PSME1, PSMD8, AHCYL2, FKBP3, CS, A2ML1, EIF5A2, PHGDH, MDH2, CKB, MVP, CPA5, CAV1, SFXN3, TPM3, COX4I1, ACAA2, SMC1B, RPS13, RPL31, ALDH1A2, LAMC1, CTNNA1, UCHL3, COPS4, DNALI1, G6PD, CSE1L, UBE2V2, KRT4, SOD2, RUVBL1, ATP5PD, AP2B1, MINDY3, UQCRC1, DNAH9, ESD, TEKT1, GLRX, RPL10, PGLS, LASP1, RPL12, RPL35A, API5, NACA, GSTP1, PSMB5, RPL7A, ATP5MG, RPS6, RPL18, VDAC2, NIPSNAP2, NNT, CAT, CPNE1, GNMT, CFL1, MIF, GNPDA2

Column: 41598_2019_43089_MOESM5_ESM.xlsx-Concentration_2_1_µg_L-Gene
Caption: Testis
Genes (440): RPL13A, KRT8, TCP1, CPA5, FDXR, HEXB, TDRD1, HSD17B10, RPS3A, SRSF11, GAPDH, C3, FGA, MTAP, PSMB3, FH, ATP5F1C, RAB10, VDAC2, NIPSNAP2, EPHX1, CKB, HNRNPM, ALDH4A1, ALDH1A2, H4C13, RPS6, SERPINA7, CCT6A, HSDL2, APEX1, NACA, LMNB2, PSMC2, HBZ, DDC, CLPP, FUBP1, DLD, KRT18, HPF1, MCM2, UBE2D3, HNRNPD, CCT7, SUMO1, AP2A1, HNRNPK, SAR1B, HNRNPDL, CYB5R1, PSME1, KPNB1, PDHB, CANX, MIF, SFXN3, PSMB6, CYC1, CFAP20, LASP1, CELA1, RPL6, FKBP11, NAP1L1, PIWIL1, AGMAT, RPLP1, API5, RPS9, RPL32, LDHA, SELENBP1, RPN1, CCT2, AARS1, PSMB1, RPL10, RPS16, RAD23B, HPRT1, TPD52, TAGLN, DBI, UQCRC1, VDAC3, ELOB, PSMA8, EEF1G, F3, PSMC6, GNMT, ACAT1, CAND1, AFMID, RPL28, GAPDHS, HSPA9, RPLP2, SUPT16H, RPS11, LETM1, CCT8, PSMD1, ACAA2, AUH, RPL4, G6PD, FLNA, RPS3, CIMIP2B, EIF4A3, RPL18, AHNAK, CMPK1, VAMP2, EIF5A, PDIA2, RPL21, PACRG, FKBP4, RAN, GDI2, AKAP8L, EPPK1, RPS26, UCHL5, PSME2, PARP3, TXNL1, KRT5, TRIP13, RPS13, ATP5PB, TPM1, RIDA, ME2, COL6A3, FKBP2, RAB5C, MTCH2, TUBB2B, NNT, TMED2, ECI1, RPS15A, RUVBL2, TPM3, HADH, IPO5, CAT, HSPE1, PTGR1, RPSA, RPL11, NME4, PSMD12, CCT3, BANF1, PGAM5, DNAJC9, PSMD7, ILF2, SSB, DLST, PSMC5, DDI2, PHGDH, SLC25A12, SKP1, RPS28, RPL7, VRK1, HSPA5, PIWIL2, PHB1, EIF5A2, RPS21, DDX4, AP2B1, SMC1B, CTRL, XPNPEP1, SERPINA1, PGD, UBE2V2, RPL23A, PDIA3, ATP5PD, NUCLEOLIN, TEKT1, NARS1, BPNT1, NPEPL1, VWA5A, PSMD14, ATP2B4, MT-CO2, ATP5MG, ACADVL, NDUFS1, RPN2, AHCY, RPS15, BLVRB, DNAH9, RPS19, RUVBL1, VPS4B, PGRMC1, COL6A2, SYNCRIP, FETUB, PSMD8, ESD, DNALI1, SH3BGRL, PGLS, KRT15, ACTC1, RPL8, TMA7, CBX5, TSN, PSMB5, GOT1, PKLR, LAMC1, MDH2, TXNRD1, MINDY3, IDH1, RPS4X, MCM4, DECR1, KRT4, PRMT1, MAGOH, RPL31, RPL24, GNPDA2, DDX5, CFL1, TUBB4A, RPS14, COX6B2, RPS27A, H1-0, HSPA8, RPA2, APOM, HYOU1, RACK1, ANP32A, CTNNA1, ENO3, ST13, PSMC4, LMNB1, TUFM, ATP5PF, RPS10, PFN2, IMMT, ITLN1, ACADM, PPP1CB, RPL12, ATP5MF, RPS24, COPS4, RPL17, ANXA4, LUM, A2ML1, RPS5, PRDX5, ACO2, DCN, VAT1, PDCD6IP, PARP1, TUBA1C, CP, PGK1, APOA2, MCM3, AK1, CLGN, GCA, COL6A1, ANP32E, VDAC1, MYH10, ATP5F1B, APOC1, ETFA, SOD1, CNDP2, ELANE, ETFB, KRT17, RPS18, P4HB, FGB, COX5B, RPS17, HINT1, TLN1, NUDC, MACROH2A2, ME3, PCK2, SUCLA2, UCHL3, SYCP3, PSMB7, RPE, CCT5, CSE1L, ATP5PO, BHMT, MVP, TAGLN2, PSMA5, RPS7, GLRX, GSTP1, ALDH7A1, TPM2, AHCYL2, AMY2A, CAPZB, PPID, VCP, PRDX6, CNP, NDUFA10, RPL35A, ALYREF, ALDH6A1, PSMA1, PDIA4, PRDX4, ANP32B, PSMD13, HSP90B1, RCC2, CTRB1, DNAJA2, WDR1, YWHAZ, PGM1, UBE2E1, PRDX1, SSR4, PRDX3, TAF15, RPL10A, DPP3, OAT, ALDOB, HPX, PDIA6, RPS25, PSMB2, HMGN2, USP5, EIF3A, PFN1, CAV1, RPL14, COL1A2, STIP1, LMNA, RAB36, ACTN1, AIFM1, CTSD, SLC25A5, FLNB, PSMA4, HSPD1, GSTK1, COPS2, UBXN1, RPS12, SPTBN1, IVD, TALDO1, RPS2, RPL23, ARPC4, C9, RPL7A, MAT1A, CAP1, AK2, UBA2, PSMC3, PPIB, ARHGDIA, ATP5F1A, FDX1, FKBP3, RPLP0, HSP90AB1, PPP2CB, CPNE1, ADH5, CES3, COX4I1, PRDX2, IDH2, FABP3, SUCLG1, UBA1, SMC3, CCT4, TPT1, CTH, FABP6, CS, LYZ, DYNLRB1, MYL1, UQCRFS1, GFUS, COTL1, COCH, AK4, RBM8A, CPB1, NSFL1C, H2BC14, EEF1B2, PEPD, PCNA, SOD2, GLRX3

Column: 41598_2019_43089_MOESM5_ESM.xlsx-Concentration_3_10_µg_L-Gene
Caption: Testis
Genes (434): SLC25A12, GAPDHS, VDAC2, HEXB, FH, GLRX3, MYL1, PSMB3, RPE, NUDC, DDX5, LMNB1, TCP1, UQCRC1, PDHB, HMGN2, KRT17, ANP32E, NDUFA10, CCT6A, HNRNPM, RCC2, ACADM, MAT1A, LDHA, TAGLN2, FKBP2, EIF4A3, BHMT, CCT7, UBE2D3, PFN1, PSMC3, GNMT, RPS2, RPA2, RAB36, PDIA2, SUMO1, RPL3, PRDX1, CS, GAPDH, RPSA, SMC3, HSP90B1, PEPD, PGAM5, RPL10A, CFL1, SUCLG1, WDR1, FUBP1, IDH2, CBX5, SUCLA2, NSFL1C, ANXA4, GSTK1, ATP5F1B, FETUB, FLNA, RPS18, SERPINA7, UBA2, CLPP, ATP5PO, VRK1, KRT15, DBI, ST13, ACADVL, ATP5PF, SOD2, KRT18, RPS6, CTNNA1, RPL7, TUBB2B, COX4I1, ACO2, RPS5, RPL4, PSMD12, FKBP11, GLRX, SSB, RAB5C, PSMD13, RPL6, RPL18, DDC, FGB, ACTN1, DLST, MIF, APEX1, PSMC4, CAND1, PTGR1, CES3, PDCD6IP, MCM2, COCH, ATP5MG, MCM3, RPL23A, EEF1G, TAF15, LMNB2, HSPA9, TMED2, VAT1, PSME2, CKB, MDH2, NACA, DECR1, NAP1L1, APOA2, HSPA5, PSMB6, RPS19, CNDP2, RPLP0, PSMD14, GNPDA2, RPL7A, FABP6, CTH, HSPA8, PSMA5, TPM2, F3, EEF1B2, COL6A1, COX6B2, PKLR, FKBP3, GOT1, DNAJC9, RPS12, VPS4B, CTSD, COPS2, CNP, HSP90AB1, KRT5, HYOU1, PGD, PSMD5, SRSF11, APOM, LAMC1, LYZ, PSMD2, RPL10, PSMB5, AARS1, RPLP2, YWHAZ, VDAC1, EIF5A2, AUH, BANF1, PCK2, RPS11, RAD23B, COL6A3, STIP1, RPS10, RPS9, HPF1, RPS25, MCM4, UBE2V2, MAGOH, DNALI1, DPP3, PSMD7, ATP5PB, EIF3A, PRMT1, PGLS, SMC1B, IDH1, TEKT1, ADH5, NDUFS1, ELANE, OAT, HNRNPD, PSMA1, VCP, LASP1, HNRNPK, ARHGDIA, TPT1, CYB5R1, PCNA, PDIA4, PSMD1, RPS7, RPL11, CTRB1, PRDX2, PPP2CB, ACAT1, PSMC6, VDAC3, CELA1, MT-CO2, ALYREF, VAMP2, KRT4, RPLP1, RPL35A, RPS17, COL6A2, PARP3, PSMB1, ETFB, UBXN1, TPD52, P4HB, TAGLN, TPM3, PRDX5, ATP5F1A, PACRG, RPL21, PPIB, RPS27A, RBM8A, RPL32, NARS1, AK2, C3, RPN2, RPS15, C9, RPS21, PRDX3, RIDA, PIWIL2, ECI1, TALDO1, RPL13A, CIMIP2B, ME3, ALDH7A1, PRDX4, CPA5, DDI2, TXNRD1, PSMC2, BLVRB, H1-0, CP, COPS4, SERPINA1, HADH, ETFA, COX5B, TLN1, AK4, AK1, RPL12, LMNA, HSPE1, PSMA8, FABP3, UBE2E1, FDXR, HPRT1, ATP5F1C, API5, CMPK1, PPID, SYNCRIP, TXNL1, GDI2, AP2A1, CAPZB, TDRD1, HSDL2, CPB1, SLC25A5, PGM1, SH3BGRL, NNT, CCT5, SFXN3, KRT8, DCN, ALDH6A1, HNRNPDL, CTRL, RPS28, RUVBL2, EPPK1, RAB10, SOD1, ALDH1A2, ANP32B, AHCY, BPNT1, MACROH2A2, NUCLEOLIN, AMY2A, TRIP13, PDIA6, PSMB7, IPO5, RPS16, NIPSNAP2, FDX1, ENO3, DNAJA2, MTCH2, HINT1, RPL24, ARPC4, AIFM1, CSE1L, PARP1, ATP2B4, EPHX1, ITLN1, G6PD, UBA1, XPNPEP1, RPL14, PIWIL1, CAT, RPL23, RPL17, CANX, PRDX6, TUBA1C, IVD, KPNB1, ESD, RPN1, IMMT, GSTP1, HPX, USP5, HSD17B10, ALDH4A1, ATP5PD, PSME1, PSMB2, HSPD1, PSMD8, CLGN, CCT8, H4C13, EIF5A, UCHL5, AFMID, SKP1, CPNE1, RPS14, AGMAT, PPP1CB, NME4, RPS4X, DNAH9, AKAP8L, SELENBP1, COTL1, ILF2, DYNLRB1, ME2, SUPT16H, MYH10, RPL31, DLD, CCT3, RPL8, CAV1, RPS26, PHGDH, DDX4, MTAP, RPL28, MVP, CCT4, SPTBN1, FKBP4, UCHL3, RUVBL1, PFN2, RPS3, GFUS, APOC1, SAR1B, RAN, PDIA3, ALDOB, AP2B1, TUFM, ACAA2, NPEPL1, RPS3A, SSR4, PGK1, CAP1, ANP32A, FLNB, RPS13, COL1A2, PGRMC1, LUM, PSMA4, PHB1, CCT2, TMA7, AHCYL2, MINDY3, RACK1, AHNAK, PSMC5, UQCRFS1, SYCP3, ELOB, FGA, ATP5MF, TSN, LETM1, RPS24, RPS15A, CFAP20
